Source: Rummagene, which extracts columns of genes from supplementary tables. Genes are given as human symbols even where the study used another organism, and not in the table's order.

Genes (1725): A4GALT, ABCA12, ABCA8, ABCC9, ABI3, ABLIM3, ABTB3, ACAP1, ACKR1, ACP5, ACSL6, ACTA2, ACTC1, ACTG2, ADA2, ADAM12, ADAM23, ADAM28, ADAM32, ADAM33, ADAM8, ADAMTS1, ADAMTS10, ADAMTS12, ADAMTS14, ADAMTS15, ADAMTS16, ADAMTS2, ADAMTS4, ADAMTS7, ADAMTSL3, ADAMTSL4, ADCY2, ADCY4, ADCY5, ADCYAP1, ADD2, ADGB, ADGRA2, ADGRB1, ADGRB2, ADGRB3, ADGRD1, ADGRE2, ADGRE3, ADGRG3, ADH1B, ADIPOQ, ADORA1, ADORA2A, ADRA2C, AEBP1, AGAP2, AGPAT4, AGR2, AGRN, AGTR1, AHNAK2, AK5, AKAP12, AKNAD1, AKR1B1, AKT3, ALDH1A2, ALDH1L1, ALOX15B, ALOX5, ALOX5AP, ALPG, ALPI, ALPK2, ALPK3, ALPL, ALPP, AMOTL1, AMPH, AMZ1, ANGPTL1, ANGPTL2, ANGPTL4, ANK1, ANK2, ANKRD35, ANKRD53, ANO1, ANOS1, ANPEP, ANTXR1, ANXA10, ANXA8, ANXA8L1, AOC3, APBA2, APBB1, APBB1IP, APC2, APCDD1L, APLNR, APLP1, APOB, APOBEC3A, APOBEC3C, APOBEC3D, APOE, APOL1, APOL3, APOL4, AQP3, AQP9, ARC, ARHGAP10, ARHGAP20, ARHGAP22, ARHGAP23, ARHGAP30, ARHGAP9, ARHGEF15, ARHGEF17, ARHGEF25, ARHGEF4, ARL4C, ARNT2, ARSI, ASB2, ATOH1, ATP10A, ATP1A2, ATP1A3, ATP2A3, ATP6V1B1, ATP8B2, ATP8B3, AVPR1A, AVPR2, AXDND1, AXL, B3GNT7, B4GALNT1, BAALC, BACH2, BAHCC1, BARX1, BASP1, BCAT1, BCHE, BCL2A1, BEAN1, BEGAIN, BGN, BHLHA15, BHMT2, BICC1, BMP1, BNC2, BOC, BST2, BTBD19, BTK, C14orf132, C16orf54, C16orf89, C17orf107, C1QA, C1QB, C1QC, C1QTNF6, C1R, C1S, C2CD4C, C3, C3AR1, C4A, C4orf33, C5AR1, C5AR2, C5orf46, C7, CA8, CA9, CACNA1B, CACNA1E, CACNA1H, CACNA2D1, CACNA2D3, CADM1, CADM3, CALB2, CALHM2, CALHM5, CAMK1G, CAMK2N2, CARD11, CARD9, CARMIL2, CASQ2, CASS4, CASTOR2, CAVIN1, CAVIN3, CBARP, CBFA2T3, CBX6, CCBE1, CCDC122, CCDC136, CCDC184, CCDC8, CCDC80, CCIN, CCL13, CCL18, CCL19, CCL21, CCL22, CCL23, CCL26, CCL3, CCL3L1, CCL4, CCL4L2, CCL8, CCN1, CCN2, CCN4, CCN5, CCR1, CCR10, CCR2, CCR7, CCR8, CD109, CD14, CD163, CD177, CD209, CD22, CD248, CD27, CD274, CD276, CD300A, CD300C, CD300E, CD300LB, CD300LF, CD33, CD37, CD4, CD53, CD7, CD70, CD84, CD86, CDH11, CDH15, CDH2, CDH23, CDH5, CDHR1, CDK1, CDK5R2, CDKN1A, CDKN1C, CDKN2B, CDYL2, CEACAM3, CEACAM4, CELF5, CEND1, CENPK, CENPQ, CERCAM, CES1, CFAP20DC, CFD, CFH, CFHR1, CFP, CFTR, CGB3, CHGA, CHI3L1, CHI3L2, CHIT1, CHP2, CHPF, CHRD, CHRDL1, CHRDL2, CHRFAM7A, CHRM2, CHRNA3, CHRNA7, CHRNB4, CHRNE, CHST1, CHST10, CHST11, CHST15, CHST2, CHST3, CHST6, CHSY3, CIDEC, CIITA, CILP, CIMAP1B, CKMT2, CLDN18, CLDN5, CLEC10A, CLEC11A, CLEC12A, CLEC2B, CLEC4E, CLEC4G, CLEC5A, CLGN, CLIC3, CLIP3, CLMP, CLU, CMA1, CMKLR1, CMTM3, CNIH3, CNN1, CNTN1, CNTNAP1, CNTNAP3, COL10A1, COL11A1, COL12A1, COL13A1, COL14A1, COL15A1, COL16A1, COL18A1, COL1A1, COL1A2, COL22A1, COL23A1, COL24A1, COL27A1, COL3A1, COL4A2, COL5A1, COL5A2, COL5A3, COL6A1, COL6A2, COL6A3, COL7A1, COL8A1, COL8A2, COLEC12, COMP, COPZ2, CORO2B, CORO6, COX7A1, COXFA4L2, CP, CPA3, CPNE5, CPS1, CPT1C, CPXM1, CPXM2, CPZ, CR1, CRABP2, CREG2, CRIP2, CRIPTO, CRIPTO3, CRLF1, CRTAC1, CRYAB, CSDC2, CSF1, CSF1R, CSF2, CSF2RB, CSF3, CSF3R, CSMD2, CSPG4, CST2, CST4, CTHRC1, CTLA4, CTSE, CTSG, CTSK, CTSL, CTSV, CTSW, CTXN1, CXCL14, CXCR1, CXCR2, CXCR4, CYBB, CYCS, CYGB, CYP1B1, CYP21A2, CYP26B1, CYP27C1, CYP2B6, CYP2C19, CYP39A1, CYRIA, CYS1, CYTH4, CYTL1, DACT1, DACT3, DAPK1, DBN1, DCANP1, DCLK2, DCN, DDR2, DEPP1, DES, DGKI, DHH, DIP2C, DIPK1C, DIRAS1, DKK2, DKK3, DLG4, DLL1, DMKN, DNAAF11, DNAAF9, DNAH2, DNAJB5, DNAJC5B, DNER, DOC2B, DOCK10, DOCK2, DOCK8, DOK2, DOK3, DOK5, DPEP2, DPP6, DPT, DPYD, DPYSL3, DPYSL4, DRC11, DRP2, DSCAML1, DSEL, DUOX1, DUOXA1, DUSP1, DUSP4, DYNLT2, DYSF, DZIP1L, EBF2, EBF4, EBI3, ECEL1, EDAR, EDARADD, EEF1A2, EFEMP1, EFEMP2, EFNB3, EFS, EGF, EGFL7, EGR2, EGR3, EHD2, EHD3, ELFN1, ELFN2, ELN, EMILIN1, EML1, EMP3, ENG, ENO2, ENPP3, ENTPD8, ENTREP1, EPHA4, EPHB6, EPOR, EPYC, EREG, ERMN, ESPNL, EVA1B, EVC, EVC2, EVL, EYA2, EYA4, F13A1, FABP4, FABP6, FADS2, FAM110B, FAM167A, FAM171A2, FAM174B, FAM177B, FAM180A, FAM20A, FAM20C, FAM43B, FAM78A, FAM90A1, FAP, FBLN1, FBLN2, FBLN5, FBLN7, FBN1, FBXL7, FBXO17, FBXO27, FBXW10B, FCAR, FCER1G, FCGBP, FCGR1A, FCGR2A, FCGR2B, FCGR2C, FCGR3A, FCGR3B, FCN1, FCRL5, FER1L6, FERMT3, FES, FEZ1, FFAR2, FFAR4, FGD2, FGF5, FGFR1, FGR, FHL3, FIBCD1, FIBIN, FILIP1, FKBP10, FLG, FLNA, FLNC, FLRT2, FLT4, FMNL1, FMO1, FMOD, FN1, FNDC1, FNDC4, FOXC2, FOXP3, FOXS1, FPR1, FPR2, FPR3, FRAS1, FRMD6, FSCN1, FSD1L, FST, FSTL3, FURIN, FUT5, FUT7, FXYD1, FXYD2, FXYD6, FYN, FZD2, G0S2, GALNT14, GALNT15, GALNT16, GAMT, GAP43, GAS1, GAS2, GAS2L1, GAS7, GASK1A, GBP5, GDF5, GDF6, GFPT2, GGN, GGT1, GGT5, GGTLC2, GIMAP1, GJB4, GJB5, GJD3, GLI1, GLI2, GLI3, GLIS1, GLIS2, GLIS3, GLT1D1, GLTPD2, GLYATL1, GNA15, GNAI2, GNAO1, GNB5, GNG4, GNLY, GPALPP1, GPAT2, GPBAR1, GPC1, GPC6, GPER1, GPIHBP1, GPM6A, GPNMB, GPR132, GPR143, GPR15LG, GPR160, GPR161, GPR162, GPR173, GPR176, GPR20, GPR68, GPR84, GPR85, GPSM1, GPX3, GRAMD1B, GRAMD1C, GRAPL, GREB1, GREM1, GRIA3, GRID1, GRIK5, GRIN3B, GRIP2, GRM2, GRM8, GSDME, GSN, GSTM5, GSTT2, GUCA1A, GUCA2B, GUCY1A1, GYPC, GZMH, GZMM, H4C12, HABP2, HAMP, HAND2, HAPLN3, HAPLN4, HAS1, HAVCR2, HBA1, HBA2, HCAR2, HCAR3, HCK, HCLS1, HCN2, HCST, HDC, HECW1, HEG1, HES4, HHIPL1, HIC1, HIVEP3, HK3, HLA-DOA, HLA-DPA1, HLA-DPB1, HLA-DQA1, HLA-DQA2, HLA-DQB2, HLA-DRB1, HLA-DRB5, HLA-G, HLX, HMCN1, HMGCS2, HMGN5, HMMR, HOMER2, HOMER3, HOPX, HOXB2, HOXB9, HOXC4, HOXC5, HOXC6, HOXC9, HOXD4, HP, HRH2, HS3ST2, HS3ST3A1, HS3ST3B1, HSD11B1, HSD17B14, HSPA12B, HSPA6, HSPB2, HSPB6, HSPB7, HSPB8, HSPG2, HTRA1, HTRA3, HTRA4, HYAL1, IBSP, ICAM1, ICAM5, IFFO1, IFI30, IFI6, IGF2, IGFALS, IGFBP5, IGFBP6, IGFL2, IGFN1, IGLON5, IGSF1, IGSF21, IL10RA, IL11, IL1B, IL1RN, IL21R, IL23R, IL24, IL2RA, IL2RB, IL4I1, IL6, INA, INHBA, INKA1, INKA2, INMT, INS-IGF2, INSYN1, IQCN, IQSEC3, IRF4, IRX3, ISG15, ISG20, ISLR, ISLR2, ISM1, ITGA11, ITGA5, ITGA7, ITGAL, ITGAM, ITGAX, ITGB2, ITGB3, ITGB3BP, ITGB7, ITGBL1, ITIH3, ITIH4, JAK3, JAKMIP1, JAKMIP2, JAM2, JCAD, JPH2, JSRP1, KANK3, KANK4, KCND2, KCND3, KCNE4, KCNF1, KCNG1, KCNH3, KCNJ12, KCNJ15, KCNJ5, KCNK12, KCNK13, KCNK2, KCNK3, KCNMA1, KCNMB1, KCNN3, KHDC1, KHDRBS3, KIAA1549L, KIAA1614, KIAA1755, KIF17, KIF19, KIF1A, KIF26B, KIF5A, KIFC3, KIRREL1, KIRREL3, KLF2, KLHDC7B, KLHDC8B, KLHL31, KLHL38, KLHL6, KLK10, KLK11, KLK12, KLRD1, KRABD3, KRCC1, KRT13, KRT14, KRT16, KRT17, KRT5, KRT6A, KRT6B, KRT6C, KRT7, KRT86, L1CAM, LAIR1, LAMA1, LAMA2, LAMA5, LAMB2, LAMC3, LAMP5, LAPTM5, LAT2, LAYN, LBP, LCP1, LDOC1, LEFTY2, LGALS1, LGALS7B, LILRA1, LILRA2, LILRA3, LILRA5, LILRA6, LILRB1, LILRB2, LILRB3, LILRB4, LILRB5, LIMD2, LIMS2, LIMS3, LINGO1, LMOD1, LMTK1, LMX1B, LOC728392, LONRF2, LOX, LOXL1, LOXL2, LOXL3, LOXL4, LRFN1, LRFN3, LRFN5, LRIT2, LRP1, LRRC15, LRRC19, LRRC2, LRRC25, LRRC26, LRRC31, LRRC36, LRRC4B, LRRC4C, LRRCC1, LRRN2, LSP1, LST1, LTB, LTBP2, LTBP3, LTBP4, LTC4S, LTF, LY6D, LY6E, LY6G6D, LY6H, LYL1, LYNX1, LYPD1, LYPLA1, LYVE1, LZTS1, MAB21L2, MAFB, MAGED4, MAGED4B, MAGEL2, MAMDC2, MAMLD1, MAOB, MAP1A, MAP1B, MAP3K12, MAP4K1, MAP6, MAP7D2, MAPK11, MAPK12, MAPK4, MARCO, MASP1, MATK, MCEMP1, MCHR1, MCMDC2, MCTP1, MDFI, MDGA1, MEDAG, MEFV, MEI1, MEIS1, MEIS2, MEIS3, MELTF, MEOX1, MEOX2, METRNL, MEX3B, MFAP2, MFAP4, MFAP5, MFGE8, MFNG, MFRP, MGAT3, MITF, MLF1, MMP1, MMP11, MMP12, MMP13, MMP14, MMP17, MMP2, MMP23B, MMP25, MMP3, MMP8, MMP9, MMRN2, MN1, MNDA, MOV10L1, MPDZ, MPP7, MRAS, MRC1, MRC2, MRGPRF, MS4A4A, MSC, MSN, MSR1, MSRB3, MT1E, MT1H, MT1M, MT2A, MTCL1, MTCL3, MUC16, MUC2, MUC4, MUC5B, MUC6, MUCL3, MUSTN1, MXRA5, MXRA8, MYH10, MYH11, MYL9, MYO1F, MYO1G, MYO5A, MYOM1, MYRF, MYRIP, MZT1, NAALADL2, NACAD, NACC2, NAV1, NAV3, NBPF10, NBPF14, NBPF15, NCAM2, NCF1, NCF2, NCKAP1L, NDN, NDP, NDUFA5, NEFL, NEFM, NEK3, NEURL1, NFAM1, NFATC1, NFIC, NGFR, NHSL2, NIBAN1, NID2, NKAIN4, NKG7, NKX3-2, NLGN2, NLRP1, NLRP12, NLRP2, NLRP3, NNMT, NOG, NOTCH3, NOVA2, NOX1, NOX4, NPC1L1, NPHP1, NPR1, NPR3, NPTX1, NPTXR, NR2F1, NR4A3, NRN1, NRP1, NRP2, NRROS, NRXN1, NRXN2, NSG2, NTM, NTN1, NTNG2, NTRK1, NTSR1, NUAK1, NUDT12, NUF2, NUMBL, NXF3, NXN, NXPE4, NXPH3, NXPH4, OAS2, OBSCN, OBSL1, OGN, OLFM1, OLFM2, OLFML2B, OLFML3, OLR1, OPRL1, OSBPL6, OSCAR, OSM, OSMR, OSR1, OTUD6B, P2RX1, P2RX7, P2RY6, P3H1, P3H3, P3H4, P4HA3, PAEP, PAH, PALM, PANX2, PAPPA, PARVG, PCDH10, PCDH12, PCDH7, PCDHB10, PCDHB11, PCDHB12, PCDHB13, PCDHB15, PCDHB16, PCDHB2, PCDHB3, PCDHB4, PCDHB5, PCDHB6, PCDHB7, PCDHB8, PCDHB9, PCDHGA12, PCDHGA3, PCDHGA4, PCDHGA5, PCDHGA6, PCDHGA9, PCDHGB1, PCDHGB5, PCDHGB6, PCDHGB7, PCOLCE, PCSK5, PCSK9, PDCD1, PDCD1LG2, PDE10A, PDE1B, PDE2A, PDGFB, PDGFC, PDGFRB, PDGFRL, PDLIM2, PDLIM3, PDLIM4, PDLIM7, PDPN, PDZD4, PDZRN4, PEAK3, PEAR1, PEDS1-UBE2V1, PEG10, PFDN4, PGAM4, PGM5, PHLDA3, PHLDB2, PHOSPHO1, PHYHD1, PHYHIP, PI16, PI3, PIANP, PIBF1, PIK3CD, PIK3R5, PIK3R6, PILRA, PIRT, PIWIL4, PKNOX2, PLA2G2A, PLA2G2D, PLA2G3, PLA2G5, PLAC9, PLAU, PLAUR, PLCB4, PLCG2, PLCXD3, PLD4, PLEC, PLEK, PLEKHO1, PLEKHO2, PLIN4, PLP1, PLPP4, PLPP7, PLPPR2, PLVAP, PLXDC2, PLXNA4, PLXNB2, PLXNB3, PLXNC1, PLXND1, PM20D2, PML, PMP22, PNCK, PNMA6A, PNMA8B, PNPLA3, PODN, PODNL1, POLR2K, POPDC1, POPDC2, POPDC3, POSTN, POTEE, POU2AF1, POU2F2, PPAN-P2RY11, PPFIA2, PPP1R16B, PPP1R1A, PPP1R36, PPP1R3C, PRAM1, PRDM16, PRDM6, PRDM8, PRELP, PREX1, PREX2, PRF1, PRG2, PRICKLE1, PRIMA1, PRKCB, PRKCG, PRKD1, PRMT2IP, PRND, PRODH, PROK2, PRPH, PRPH2, PRR16, PRR29, PRRX1, PRRX2, PRSS1, PSCA, PSD, PSTPIP1, PTAFR, PTCH2, PTCHD4, PTF1A, PTGDS, PTGER3, PTGIR, PTGIS, PTGS1, PTGS2, PTH1R, PTHLH, PTPRCAP, PTPRM, PTPRN, PTPRO, PTPRS, PTPRU, PXDN, PYGM, RAB31, RAB34, RAB3B, RAB3IL1, RAC2, RADIL, RAET1L, RAI2, RAMP1, RARRES2, RASA4, RASAL3, RASD1, RASGRP2, RASGRP4, RASL12, RBIS, RBP2, RBPMS2, RCN3, REEP2, REG1A, REG1B, REG4, RELN, REM1, RETN, RETREG1, RFLNB, RGL3, RGMA, RGS19, RGS2, RGS4, RHBDL3, RHOF, RHOH, RHOJ, RHOV, RIIAD1, RIMBP3, RIMBP3C, RIPOR3, RNF150, RNF152, ROBO1, ROBO3, ROR1, ROR2, RRAD, RSAD2, RSPO1, RSPO3, RTL5, RTL8B, RTN1, RTN2, RTN4R, RTN4RL2, RUBCNL, RUNX1T1, RUNX3, RYR1, S100A3, S100A8, S100A9, S1PR3, S1PR4, SAA1, SACK1A, SALL2, SAMD11, SAMD13, SAMD14, SARDH, SASH3, SBSN, SCARA3, SCARF1, SCARF2, SCEL, SCML2, SCN1B, SCN2B, SCN7A, SCN9A, SCNN1D, SCRG1, SCT, SDK1, SDK2, SDS, SECTM1, SELE, SELENOM, SELP, SELPLG, SEMA3B, SEMA3D, SEMA3E, SEMA4B, SEMA6B, SEMA7A, SEPTIN5, SERPINA1, SERPINA3, SERPINA5, SERPINB2, SERPINB7, SERPINE1, SERPINF1, SERPINF2, SERPING1, SFMBT2, SFRP1, SFRP2, SFRP4, SGCA, SH2B2, SH2D3C, SH3RF3, SH3TC1, SHANK1, SHANK3, SHC2, SHF, SHISA4, SHISA6, SHISAL1, SIGLEC1, SIGLEC10, SIGLEC11, SIGLEC12, SIGLEC14, SIGLEC5, SIGLEC6, SIGLEC7, SIGLEC9, SIRPA, SIRPB1, SIRPB2, SLA, SLAMF8, SLAMF9, SLC11A1, SLC12A4, SLC14A1, SLC15A3, SLC16A2, SLC16A3, SLC16A7, SLC16A9, SLC19A3, SLC1A3, SLC22A17, SLC24A3, SLC25A27, SLC26A9, SLC29A4, SLC2A14, SLC2A3, SLC2A5, SLC2A6, SLC35D3, SLC37A2, SLC39A2, SLC43A3, SLC45A1, SLC49A3, SLC4A11, SLC4A3, SLC4A4, SLC5A10, SLC6A12, SLC6A17, SLC6A19, SLC6A4, SLC7A2, SLFN11, SLFN13, SLIT2, SLIT3, SLN, SMAD9, SMO, SNAI3, SNCA, SNCG, SNED1, SNPH, SOCS3, SORCS1, SORCS2, SOX10, SOX11, SOX17, SOX18, SOX8, SPA17, SPARC, SPATA17, SPATC1, SPDEF, SPDYE2, SPEG, SPHK1, SPI1, SPMIP4, SPMIP5, SPN, SPOCD1, SPOCK1, SPON1, SPON2, SPP1, SPRR1A, SPRR1B, SPRR2A, SPRR2D, SPRR3, SPSB4, SPTBN5, SRPX, SRRM3, SSC5D, SSTR2, ST6GALNAC5, STAB1, STAB2, STAC, STAC2, STARD8, STC1, STK31, STK32B, STON1, STRA6, STUM, STX11, STX19, SULF1, SULT1B1, SULT2A1, SULT4A1, SUSD2, SUSD4, SV2A, SV2B, SYDE1, SYNC, SYNDIG1, SYNE1, SYNE3, SYNGR1, SYNM, SYT12, SYT15, SYT3, SYT8, TACR1, TAFA1, TAFA5, TAGLN, TAMALIN, TANC2, TATDN1, TBC1D10C, TBC1D3G, TBX1, TBX18, TBXA2R, TCEA2, TCEAL2, TCF15, TENM1, TENM4, TENT5B, TEX12, TEX30, TFF1, TGFB1, TGFB1I1, TGFB3, THBS1, THBS2, THBS4, THEMIS2, THSD7A, THY1, TIE1, TIMP1, TIMP2, TIMP3, TINAG, TLL1, TLL2, TLR2, TLR8, TLR9, TM4SF19, TM6SF2, TMCC2, TMEM119, TMEM121, TMEM130, TMEM132A, TMEM151A, TMEM158, TMEM200B, TMEM204, TMEM236, TMEM240, TMEM252, TMEM273, TMEM45A, TMEM52B, TMEM59L, TMEM61, TNC, TNFAIP2, TNFAIP6, TNFRSF18, TNFRSF4, TNFRSF8, TNFRSF9, TNFSF12-TNFSF13, TNFSF13B, TNFSF14, TNFSF9, TNNC2, TNNI2, TNNT1, TNS1, TNS2, TNXB, TPSAB1, TPSB2, TPSD1, TREM1, TREM2, TREML2, TRHDE, TRIL, TRIM46, TRIM7, TRIM72, TRIM74, TRO, TRPV2, TRPV4, TRPV6, TSHZ2, TSHZ3, TSPAN11, TSPAN18, TSPAN32, TSPAN4, TSPYL5, TTC28, TTPA, TTYH1, TTYH2, TUB, TUBA1A, TUBA4B, TUBB2A, TUBB2B, TUBB3, TUBB6, TWIST1, TWIST2, TYMP, TYROBP, UBE2QL1, UBTD1, UCHL1, UCN2, UGT1A6, ULBP2, UNC13A, UNC13D, UNC5A, UNC5B, USHBP1, UST, VAMP5, VASH1, VASN, VAV3, VAX2, VCAN, VEGFC, VGLL3, VIM, VMO1, VNN2, VPS18, VSIG4, VSIR, VSTM4, VTN, VWF, WAS, WDFY4, WDR81, WDR86, WNT7B, WNT9A, WTIP, WWTR1, XIRP1, XKR6, ZAP70, ZBED2, ZBTB16, ZBTB46, ZBTB47, ZEB2, ZFHX4, ZNF304, ZNF334, ZNF365, ZNF366, ZNF385A, ZNF385D, ZNF423, ZNF467, ZNF469, ZNF512B, ZNF521, ZNF618, ZNF681, ZNF683
Column: jitc-14-2-s004.xlsx-ST2-revised-Unnamed_1

Genes (6): ACTA2, CSPG4, MCAM, PDGFRB, PECAM1, RGS5
Column: jitc-14-2-s004.xlsx-ST4-revised-Supplementary_Table_4_Signature_gene_list

Genes (6): ACTA2, ELN, MYH10, MYH11, MYL9, MYLK
Column: jitc-14-2-s004.xlsx-ST4-revised-Unnamed_3

Genes (11): FGB, FGF1, FGF13, FGF14, FGFR2, FGL1, HGF, PDGFA, PDGFC, PDGFD, PDGFRA
Column: jitc-14-2-s004.xlsx-ST4-revised-Unnamed_4

Genes (9): CCN4, CTNNB1, FZD6, GPC6, LEF1, MCC, NFATC2, SPIN1, WNT5A
Column: jitc-14-2-s004.xlsx-ST4-revised-Unnamed_5

Genes (39): CDH11, CDH13, CDH19, CDH2, COL11A1, COL14A1, COL15A1, COL1A1, COL1A2, COL21A1, COL24A1, COL27A1, COL3A1, COL4A1, COL4A4, COL5A1, COL5A2, COL6A1, COL6A3, COL7A1, COL8A1, DCN, FBN1, FN1, INHBA, ITGA1, ITGA11, ITGA2, ITGA5, ITGA9, ITGAV, ITGB5, LAMA1, LAMA2, LAMA4, SERPINE1, SPOCK1, TNC, VCAN
Column: jitc-14-2-s004.xlsx-ST4-revised-Unnamed_7

Genes (10): ADAM19, ADAMTS13, ADAMTS2, ADAMTS6, ADAMTS9, ADAMTSL1, ADAMTSL2, CRISPLD2, MMP11, PCDH9
Column: jitc-14-2-s004.xlsx-ST4-revised-Unnamed_8

Genes (9): ACTN1, FLNB, KIF26B, MACF1, MYH9, MYO9B, SORBS1, TPM1, TRIO
Column: jitc-14-2-s004.xlsx-ST4-revised-Unnamed_9

Genes (21): CCL20, CCL3, CCL8, CSF2, CXCL1, CXCL2, CXCL3, CXCL5, CXCL8, EGF, FGF2, ICAM1, IGFBP3, IL1A, IL1B, IL6, MMP12, MMP3, SERPINE1, SERPINE2, VEGFA
Column: jitc-14-2-s004.xlsx-ST4-revised-Unnamed_10

Genes (50): A2M, ACTA2, ACTG2, ADIRF, ANGPT2, ARHGDIB, CAV1, CNN1, COL18A1, COL4A1, COL4A2, COX4I2, COXFA4L2, CRIP1, CRIP2, CSRP1, CSRP2, EGFL6, EPAS1, EPS8, ESAM, FRZB, GJA4, HIGD1B, IGFBP7, ITGA1, JAG1, MAP1B, MCAM, MEF2C, MGP, MYH11, MYL9, MYLK, NOTCH3, NR2F2, PDGFRB, PGF, PLN, PLXDC1, PPP1R14A, PTP4A3, RGS5, SOD3, SPARCL1, TAGLN, TFPI, TINAGL1, TPM2, TPPP3
Column: jitc-14-2-s004.xlsx-ST4-revised-Unnamed_11

Genes (50): ABCA8, ADH1B, APOD, APOE, C3, C7, CCDC80, CCN5, CFD, CFH, CLU, COL14A1, CXCL12, CXCL14, DPT, EFEMP1, FBLN1, FBLN5, FGF7, FMO2, GPC3, GPNMB, GPX3, GSN, IGF1, IGFBP6, ITM2A, MFAP4, MFAP5, MGP, MGST1, MT1X, OGN, PI16, PLA2G2A, PLAC9, PODN, PRELP, PTGDS, RARRES1, SELENOP, SERPINF1, SFRP1, SFRP2, SFRP4, SOD3, SPARCL1, SRPX, TNXB, TXNIP
Column: jitc-14-2-s004.xlsx-ST4-revised-Unnamed_12

Genes (50): ADAMTS1, ATF3, BAG3, BRD2, BTG2, C11orf96, CCL2, CCN1, CCNL1, CDKN1A, CSRNP1, CXCL2, DNAJA1, DNAJB1, DUSP1, EGR1, FOS, FOSB, GADD45B, GEM, HES1, HSPA1A, HSPA1B, HSPH1, ICAM1, ID1, ID2, IER2, IER3, IL6, IRF1, JUN, JUNB, KDM6B, KLF4, MAFF, MCL1, MYC, NAMPT, NFKBIA, NFKBIZ, NR4A1, NR4A2, PPP1R15A, SAT1, SERTAD1, SOCS3, SOD2, TNFAIP3, ZFP36
Column: jitc-14-2-s004.xlsx-ST4-revised-Unnamed_13

Genes (50): ADM, AKR1B1, ANGPTL4, BNIP3, CA12, CCL2, CD82, CHI3L1, COL7A1, COXFA4L3, CXCL1, CXCL2, CXCL3, CXCL5, CXCL6, CXCL8, DDIT4, EGLN3, ENO1, FAM162A, G0S2, HILPDA, IER3, IGFBP3, IL11, IL24, IL6, INHBA, MME, MMP1, MMP3, MT1E, MT2A, NAMPT, NDRG1, PGK1, PLAU, PLIN2, PTGES, SCG5, SERPINE1, SLC16A3, SOD2, STC1, STEAP1, TMEM158, TNFAIP6, UPP1, VEGFA, WNT5A
Column: jitc-14-2-s004.xlsx-ST4-revised-Unnamed_14

Genes (49): ANLN, ANP32E, ARL6IP1, ASPM, BIRC5, CCNB1, CCNB2, CDC20, CDK1, CDKN3, CENPF, CENPW, CKAP2, CKS1B, CKS2, DTYMK, GGH, H2AZ1, H2AZ2, H4C3, HMGB2, HMGB3, HMGN2, KIF20B, KPNA2, MAD2L1, MCM7, MKI67, NUSAP1, PCLAF, PCNA, PTTG1, RPA3, RRM2, SMC2, SMC4, STMN1, TK1, TMEM106C, TOP2A, TPX2, TUBA1B, TUBA1C, TUBB, TYMS, UBE2C, UBE2S, UBE2T, ZWINT
Column: jitc-14-2-s004.xlsx-ST4-revised-Unnamed_15

Genes (50): APOL1, BST2, CCL11, CCL2, CD74, CMPK2, CTSS, CXCL10, CXCL11, CXCL9, EPSTI1, GBP1, GBP2, GBP4, HAPLN3, IDO1, IFI27, IFI35, IFI44L, IFI6, IFIT1, IFIT2, IFIT3, IFITM1, IRF7, ISG15, ISG20, LAP3, MMP11, MT2A, MX1, MX2, OAS1, OAS3, OASL, PARP14, PLAAT4, PLSCR1, PSMB9, RIGI, RSAD2, SOD2, STAT1, TAP1, TNFSF10, TNFSF13B, UBE2L6, VCAM1, WARS1, XAF1
Column: jitc-14-2-s004.xlsx-ST4-revised-Unnamed_16

Genes (50): ACTA2, ACTG2, ALDH1B1, C12orf75, C5orf46, CKAP4, CNN1, COL11A1, COTL1, CRABP2, CREB3L1, CSRP1, EIF4EBP1, FSCN1, GJB2, GLIPR1, GLIPR2, IDH2, KDELR3, LOX, LOXL2, LRRC59, MFAP5, MYL9, NEXN, NME1, PDLIM7, POSTN, PPP1R14B, PYCR1, RPL22L1, SEC13, SMYD3, SRM, STMN1, SUGCT, TAGLN, TGFBI, TIMP3, TNC, TNFRSF12A, TPM1, TPM2, TUBA1A, TUBA1B, TUBA1C, TUBB2A, TUBB6, YIF1A, ZYX
Column: jitc-14-2-s004.xlsx-ST4-revised-Unnamed_17

Genes (46): ACKR3, ADAMTS5, ADAMTSL4, AIF1L, ALDH1A3, ANXA3, BASP1, CADM3, CD248, CD55, CLEC3B, COL14A1, CREB5, CRIP1, DBN1, EFHD1, EMILIN2, EMP3, FBN1, FLNB, FNDC1, GAS7, HTRA3, IGFBP5, IGFBP6, LIMCH1, LURAP1L, MARCKS, METRNL, MFAP5, PCOLCE2, PCSK6, PI16, PLA1A, PPP1R14B, PROCR, PRSS23, PTGS1, SBSN, SCARA5, SEMA3C, THBD, TMEM100, TNXB, TPPP3, UAP1
Column: jitc-14-2-s004.xlsx-ST4-revised-Unnamed_18

Genes (50): ADAMTS9, ADIRF, CALB2, CD74, CEMIP, CFB, CHI3L1, CLDN1, CXCL1, CXCL6, CYSTM1, DAB2, EGFL6, EZR, GBP2, HP, ID1, ID3, IL13RA2, KRT18, KRT19, KRT8, MGST1, MT1E, MT1F, MT1G, MT1H, MT1X, MT2A, PDZK1IP1, PLA2G2A, PLAT, PRG4, PROCR, RARRES1, SAA1, SAA2, SEL1L3, SELENOP, SERPINB4, SLC34A2, SLC39A8, SLC40A1, SLPI, TM4SF1, TMEM176B, UPK1B, UPK3B, WFDC2, YPEL3
Column: jitc-14-2-s004.xlsx-ST4-revised-Unnamed_19

Genes (50): ABI3BP, ACOT7, ADRA2A, APOE, BIRC3, C3, C7, CCL19, CCL2, CCL21, CCN1, CD24, CD74, CHI3L1, CHI3L2, CLSTN3, CLU, CTSH, CTSS, CXCL1, CXCL12, CXCL13, CXCL14, CYP1B1, DEPP1, DNAJB1, FMO1, FRZB, HLA-DRA, HLA-DRB1, HSD11B1, IER3, LAP3, LXN, PTGDS, RAMP3, RARRES1, RBP5, RGS16, RRAD, SERPINB9, SOCS3, SOD2, TGM2, TIMP1, TMEM176A, TMEM176B, TNFSF13B, UBD, VCAM1
Column: jitc-14-2-s004.xlsx-ST4-revised-Unnamed_20

Genes (48): ADISSP, AGTR1, APOLD1, ARHGDIB, ASAH1, CCDC102B, CCND1, CCND2, CD36, COL3A1, COL4A1, COL4A2, COL6A3, COX4I2, CYBA, CYGB, EDNRB, FABP4, FABP5, FAM162B, FRMD3, FXYD6, GMFG, GUCY1A2, HIGD1B, IFI27, IFI6, IMPA2, ISG15, ITGA1, ITM2C, KCNE4, KCNJ8, LPL, MARCKSL1, MYO1B, NID1, OAZ2, PAG1, PLAT, PLXDC1, PRXL2A, RASD1, SLC12A2, STEAP4, TFPI, THY1, TXNIP
Column: jitc-14-2-s004.xlsx-ST4-revised-Unnamed_21

Genes (50): ALDH1A1, AP1S2, ARHGAP15, CD74, CD9, CLU, COL8A1, CRYAB, CTNNAL1, ENDOD1, FABP5, FAM107B, FSTL3, FXYD1, GPC1, GPM6B, HBEGF, HLA-DMA, HLA-DPA1, HLA-DPB1, HLA-DRA, HLA-DRB1, HLA-DRB5, IGFBP5, ITGB8, LGI4, MAP1B, MARCKSL1, MEF2C, NES, OCIAD2, PAPPA, PDGFA, PDLIM4, PLP1, PMEPA1, PTN, RASSF4, RCAN1, RDX, S100B, SEMA3B, SLC22A17, SORBS2, SPP1, STMN1, TGFBI, TMEM176B, TSPAN15, VWA1
Column: jitc-14-2-s004.xlsx-ST4-revised-Unnamed_22

Genes (30): ACTA2, ADIRF, BGN, C11orf96, CALD1, COL18A1, COL4A1, COX4I2, COXFA4L2, CSRP2, DSTN, FRZB, HIGD1B, IGFBP5, IGFBP7, MAP1B, MFGE8, MYH11, MYL9, MYLK, NOTCH3, PDGFRB, PLN, PPP1R14A, RGS5, SOD3, SPARCL1, TAGLN, TPM1, TPM2
Column: jitc-14-2-s004.xlsx-ST4-revised-Unnamed_23

Genes (30): AEBP1, ASPN, BGN, CALD1, COL10A1, COL11A1, COL12A1, COL1A1, COL1A2, COL3A1, COL5A1, COL5A2, COL6A1, COL6A2, COL6A3, CTHRC1, CTSK, CXCL14, FN1, LUM, MMP11, MMP2, POSTN, RARRES2, SFRP2, SFRP4, SPARC, TAGLN, THBS2, VCAN
Column: jitc-14-2-s004.xlsx-ST4-revised-Unnamed_24

Genes (30): ADH1B, APOD, C1R, C1S, C3, C7, CCDC80, CCN1, CCN2, CFD, COL1A2, COL3A1, COL6A2, DCN, DPT, FBLN1, GSN, IGFBP5, IGFBP6, LUM, MFAP4, MGP, MMP2, PCOLCE, PLAC9, PTGDS, RARRES2, SERPINF1, SFRP2, SFRP4
Column: jitc-14-2-s004.xlsx-ST4-revised-Unnamed_25

Genes (30): A2M, C11orf96, CALD1, CLDN5, COL4A1, COL4A2, COXFA4L2, CRIP2, FLT1, GNG11, HIGD1B, HSPG2, IGFBP3, IGFBP7, INSR, MYL9, NHERF2, PLPP1, PLPP3, PLVAP, RAMP2, RGCC, RGS5, SPARC, SPARCL1, SPRY1, STC1, TCF4, TIMP3, VWF
Column: jitc-14-2-s004.xlsx-ST4-revised-Unnamed_26

Genes (30): ABCA8, ALDH1A1, AP1S2, CD9, CDH19, CLU, CNN3, CRYAB, FXYD1, GPM6B, GPR155, LGI4, MAL, MATN2, MIA, MPZ, MYOT, NDRG2, NRXN1, PLP1, PMP22, PRNP, S100B, SCN7A, SEMA3B, SPARC, TMEM176A, TMEM176B, TPPP3, TUBA1A
Column: jitc-14-2-s004.xlsx-ST4-revised-Unnamed_27

Genes (30): ACTA2, ADAMTS1, ADAMTS4, BGN, CALD1, CAVIN3, CD163, COL4A1, COL4A2, COX4I2, COXFA4L2, CRISPLD2, FRZB, GJA4, HIGD1B, LHFPL6, MAP1B, MCAM, MYL9, MYLK, NOTCH3, PDGFRB, PLAC9, PPP1R14A, RGS5, SPARCL1, STEAP4, SYNPO2, TAGLN, TPM2
Column: jitc-14-2-s004.xlsx-ST4-revised-Unnamed_28

Genes (343): ABHD17A, ABL2, ADAMTS1, ADAMTS4, ADCY3, ADGRG1, ADISSP, AFAP1L1, AGRN, AKAP13, ANGPT2, ANKRD11, APLNR, ARHGAP18, ARHGEF12, ARHGEF17, ARHGEF7, ARID1A, ARID5A, ARIH1, ARL15, ARL6IP4, ARPC2, ARPC5L, ASAP1, ATF3, ATP1B3, BAG3, BBLN, BPTF, BRD2, BRD4, BRD7, BTNL9, C5orf24, CA2, CAMK2N1, CAVIN1, CAVIN2, CCDC3, CCND1, CDA, CDC42EP5, CDH13, CDK2AP1, CDKN1A, CEBPD, CHD4, CHMP3, CHURC1, CLMN, CMIP, CNOT6L, COPS9, COX4I1, COX4I2, COX7A1, COXFA4L2, CPEB4, CPM, CPNE2, CREBRF, CRK, CSNK1E, CTTNBP2NL, CYGB, DDX21, DDX46, DEK, DENND3, DGKD, DGKH, DHRS3, DHX36, DLL4, DOCK6, DYNC1LI2, DYNLL1, DYSF, EBF1, EDNRB, EFHD2, EFNB2, EHD2, EID1, EIF3A, EIF4A1, ELF2, ELMO1, ENPP2, EPC1, ERG, ESM1, EVA1B, EXOC3L2, FABP4, FADS3, FAM110D, FAM162B, FAM43A, FAU, FBLIM1, FERMT2, FEZ2, FILIP1, FIS1, FOS, FOSB, FOXC1, FRMD3, FUS, FXYD6, GJA4, GJC1, GLRX5, GNB2, GPR4, GPX1, GRB10, GRK5, GTF2I, GUCY1A1, GUCY1A2, H1-10, H2AX, H4C3, HAPSTR1, HBEGF, HECW2, HES4, HEXIM1, HEY1, HIGD1B, HIP1, HIPK2, HNRNPAB, HSP90AB1, ID3, IER2, IER5, IER5L, IGFBP2, IGFBP3, INHBB, INTS6, IRF9, ISG15, ISYNA1, ITGA1, ITGA7, ITGA8, ITGB1, IVNS1ABP, JAG1, JAG2, JUN, KCNJ8, KCNN3, KDM6B, KIAA0040, KIF5B, KLF9, KLHL23, KLHL5, KMT2A, LDLR, LHFPL6, LIMCH1, LIMS1, LIMS2, LMNA, LMO2, LRATD1, LRRC8A, MAGI1, MALL, MAP4K4, MAPRE2, MAST4, MCAM, MCF2L, MCTP1, MECOM, MGLL, MLEC, MPRIP, MPZL2, MSX1, MTDH, MTPN, MXD4, MYCBP2, MYH11, MYLIP, MYO1B, MYO1C, MZT2B, NAA10, NCOA3, NECTIN2, NES, NEURL1B, NFIA, NR4A1, NRP2, NUAK1, NUDT3, NUDT4, OAZ2, OLFML2A, OSBPL1A, PAK2, PARP14, PDGFA, PDGFB, PDGFD, PFN1, PGF, PGM2L1, PHACTR2, PHACTR4, PIK3C2A, PIK3R3, PINK1, PITPNC1, PKIG, PKP4, PLCB1, PLEKHA1, PLEKHA3, PLK2, PLK3, PLXNA2, PMEPA1, POLR2F, POLR2J3, PPP1R10, PPP1R15A, PRDM1, PREX1, PRXL2A, PTMS, PTP4A3, PTPN14, PTPRE, PTPRG, PTPRM, PURA, RABGAP1, RALBP1, RAP2A, RAPGEF2, RAPGEF5, RASAL2, RASD1, RASGRP3, RBBP6, RBMS1, RBPMS, RCAN2, RGS16, RGS3, RHOB, RILPL2, RND1, RNF213, RNF7, ROCK1, ROCK2, RPS2, RPS4Y1, RPS6KA2, RPS7, RPS9, RRAS, RRBP1, RSF1, RTF1, SASH1, SAV1, SELENOW, SERBP1, SETD5, SH2B3, SHROOM4, SIVA1, SLC12A2, SLC25A5, SLCO3A1, SMTN, SNAI1, SNRK, SOX17, SOX4, SOX7, SPRY4, SRRM1, SRRM2, SRSF9, STEAP4, SYNPO2, TBC1D1, TBX2, TESC, THSD7A, TIMP3, TINAGL1, TIPE1, TLN1, TMEM233, TMEM255B, TMOD3, TNFRSF10D, TNFRSF4, TNRC6B, TNS1, TNS2, TP53I11, TRIOBP, TRIR, TSPAN13, TSPAN14, TUBB4B, UACA, UBE2J1, UBE2S, UBXN1, UGCG, VAMP2, VASP, WASF2, WFDC1, XAF1, YBX1, YME1L1, YPEL2, YTHDC1, YY1, ZBTB16, ZBTB7A, ZC3HAV1, ZEB1, ZFHX3
Column: jitc-14-2-s004.xlsx-ST4-revised-Unnamed_29

Paper: PMC12878449 (part 1 of 2)
